Paper: PMC3493767
Gene lists read by software from the paper's tables and supplementary files (Rummagene). Names were converted to human gene symbols, whatever the organism studied; row order is not kept.

Column: bjc2012429a.nxml--Unnamed_2
Caption: in Fb. Transcripts isolated after 24 h treatment were analysed by Affymetrix genechip array (**Table 1**)  Genes inducible by Ep-derived alarmins in normal pulmonary fibroblastsGene symbolIL8CXCL1CXCL2CXCL3CXCL5CXCL6CCL2CCL7CCL8CCL11CCL13CCL20IL6IL11LIFIL24IL32IL33SSTEREGAREGPBEF1IGF2FGF2EDN1BMP2CSF2TNFAIP2TNFAIP3TNFAIP6CFBMMP1MMP10MMP12PAPPACTSSSOD2PTGESPTGS2ICAM1EDNRBOSMRIL13RA2IL1RNIRAK2RGS5RGS18
Genes (47): AREG, BMP2, CCL11, CCL13, CCL2, CCL20, CCL7, CCL8, CFB, CSF2, CTSS, CXCL1, CXCL2, CXCL3, CXCL5, CXCL6, CXCL8, EDN1, EDNRB, EREG, FGF2, ICAM1, IGF2, IL11, IL13RA2, IL1RN, IL24, IL32, IL33, IL6, IRAK2, LIF, MMP1, MMP10, MMP12, NAMPT, OSMR, PAPPA, PTGES, PTGS2, RGS18, RGS5, SOD2, SST, TNFAIP2, TNFAIP3, TNFAIP6
